Paper: PMC4746218
Gene lists read by software from the paper's tables and supplementary files (Rummagene). Names were converted to human gene symbols, whatever the organism studied; row order is not kept.

Column: 13637_2015_34_MOESM2_ESM.xls-Sheet1-2_0cm_wo_2_4cm_part_B
Genes (1020): ADGRA2, MAT2B, GAN, RASL12, GPX7, TPX2, DMD, PFKL, DORIP1, CFAP43, KRT77, TAL1, MAGEB18, SEMA4D, CIAPIN1, PARVA, CTSB, STAU1, AP4E1, CRYBG3, KLF6, GAL3ST4, SPOCK2, FGF3, YWHAB, KIF3C, FBXO39, MX1, PSEN2, HDAC9, PPP1R12B, CTNNB1, CKS1B, SLC60A2, CLYBL, LRRIQ1, MSI1, USP29, KIF13B, CWC15, SLC25A19, TRIM65, WTAP, IFNG, ZNF630, TNF, DEFA6, TPM1, CHD5, TIGD4, PTPN22, SPATA9, SF3B3, CTSL, CORO7, AQP5, LMCD1, UBXN11, PDCD4, SPRTN, MOV10L1, EPB41L5, MYOD1, ATP4B, MAD2L1BP, KRTAP3-2, LMAN1L, NAA30, ARID4B, PDGFB, HAO2, ANGPTL7, PRKDC, GTF3C1, STAT1, CNN1, PTPN11, KCNA3, PMP22, PFKFB3, PTGIS, POLR2B, CXCL11, PPP1R14D, NME1, TUBA1C, LEAP2, CHRNA1, RAD9B, LTAP1, KCNMB2, RNF135, SYT6, SIRT7, CCAR2, HSPA8, CHD9, OR2H1, IFI35, ZDHHC15, SELENOK, LETMD1, SAXO1, MIF4GD, NUDT12, M6PR, TPD52, PSMD12, DUSP18, PARP12, IGFBPL1, NKD2, AOPEP, MAZ, OTUB1, APOBEC3G, CDADC1, COL17A1, ATG13, CREM, NSL1, TAP2, GK, ITGB8, LRRC3B, SMS, PRPF38A, EIF4A1, F7, TMPRSS11A, GPHB5, MAP3K20, ARHGAP30, CD300C, CTDSPL2, S100A13, CACNA2D3, MMP23B, ZCCHC9, CAMK2D, SNUPN, TNRC6B, TSPYL1, BANP, ADIPOR1, NLRC5, AFDN, MSL2, NELFCD, GOLIM4, APLP2, FASLG, ADAMTSL1, ZNF214, SI, PDCD6IP, CRCT1, TUBB, CDX4, CYBRD1, ASF1A, HSD17B11, RAB22A, NDFIP2, SP5, CARTPT, ZCCHC7, NSD1, TRAFD1, CAND1, NONO, ANKRD17, RAD51B, CALCOCO2, SLC52A3, AK5, MRPL15, RAB5B, FXYD2, ZFR, HSH2D, PDE11A, CDC42SE2, PRKX, ACTL8, NUCLEOLIN, CD300LB, ANKRD27, TSPAN19, GFAP, KCNIP4, TEX2, KRT14, C1QTNF1, MAPK3, NEUROD4, IMPDH1, ANXA2, ZC3HAV1, SEC16A, NKTR, PASK, GCSAM, AADAC, GPS1, GPRC5C, EIF1AX, GPM6B, POPDC2, KRTAP4-4, SORD, PLEKHA4, ADAMTS12, MET, DPP6, MIOX, EFHD1, LCE2C, IER3, PDGFRA, CPSF4, CLEC4M, HLA-E, MXD4, DCP1B, ATXN2L, HSPB8, CNOT1, ENY2, JMY, ASPN, LARP4B, HOXA7, CAV2, ARL4A, RBM4, CRBN, EXD2, MED12L, AUP1, LARP6, SUPT16H, LNPK, GFRA3, KIFC2, FOXP1, NID2, OR10H2, CMKLR1, ZRANB2, CRYZ, RAB38, NEUROG3, ZNF607, CAPS, AFF1, FLG, PSMD2, MYL7, COMMD6, IFI27, TUBB3, CCT3, DMKN, GSTM3, PLA1A, RALBP1, PCSK5, PCSK7, BLTP2, CFAP46, MUC15, CD81, PPID, PNPT1, ELOVL1, IRF2, TBX20, JPH3, KCNQ2, ANKRD36B, AKAP9, ENTREP1, RABL6, TPSG1, PPP4R2, GNS, COX7A2, MATN3, AP1M2, ADAM30, SOCS7, VPS41, TCEANC2, ME2, CRTC1, CNOT4, SPMIP6, ACLY, UNC93B1, CFAP47, ARF1, RUSC1, MRE11, PIK3R5, ABCF1, GABRB3, SMARCA4, RHOU, EPHA4, SOAT1, TBX2, AMD1, EPRS1, MRPS7, HAUS1, PPIAL4A, EIF1AY, TAS2R45, COQ9, DNASE2B, SKI, MEIS2, ENAH, LHX4, WWOX, P2RY6, SAP30BP, TMPRSS5, CD4, ADPGK, NLRP8, FN3KRP, TAPBPL, CLN3, ITGAD, DNAJB6, ATP1B1, CNKSR1, LRCH4, SULT2B1, KCNAB3, KCMF1, ACAT1, FBXW10B, CUL2, AMOTL2, ARL6IP5, PDIA4, FHOD3, HFM1, FKTN, MTMR4, PTRH2, SNTB2, TCL1A, CA13, UBB, PAX8, PLAAT5, MGAT1, APC2, CDC42, DMAC2L, IQSEC2, GFPT1, FUT4, LZTS1, GRB2, KCNJ5, TJP1, CNPY3, NCBP3, CD63, KLF11, GPR183, PSAP, TRIM41, CPEB3, GM2A, OR2F1, NPM1, SMAP1, CALHM4, PITRM1, RPS25, RANBP9, ATP5F1D, CTRL, TM2D3, PAXBP1, ISL1, ACP3, COPZ2, ERLIN2, MPC2, DUSP7, HIF1AN, RNF121, IL36R, FCRLB, KLHL24, GTF2I, TLX1, VCF2, TTC39A, RPL21, NOC3L, SIRPA, CACYBP, MLLT10, RPUSD1, VN1R3, SYVN1, HOXA3, RAB2A, SOST, CR1, CCDC171, PDGFD, AGL, EIF4A3, ARF5, DNPEP, BNC1, IRF8, TOR1AIP1, SASH1, ARNT2, MIA, PRKAB2, ZBED2, CYBB, KDM1B, AFAP1L2, TAS2R1, C1RL, BKGD, TRMT10B, WDR49, UBQLN1, PGM3, HTRA1, SCD, GBP5, SIGLEC7, CAPN15, HSP90AB1, FGF7, TALDO1, SPRYD7, CNIH3, RPS6KA3, CXCR6, LETM1, GAMT, EFCAB14, PTGR1, HCN2, MYH14, PHF20L1, TRPM2, MED12, TLR8, ANKRD30B, PFDN5, MT3, MVP, HOXA5, SLC4A7, OGFR, EDARADD, DNAJC14, SLC2A2, TNIP1, ZNF155, GPR155, ITPR3, HPSE2, MLF1, XPO6, NPLOC4, HYDIN, OASL, DNAJC21, SOX5, SPAG1, TNP2, ARHGEF11, CCPG1, SCD5, LRRC41, SAYSD1, SIRPB2, PIM3, SEMA4B, GNA13, PLD3, TNFSF13B, SYT9, SLC22A16, AHSA1, GLIS3, SENP3, ADAMTSL5, WDR19, FRMD6, CTBP1, POGLUT2, PLEKHM1, PTMA, RAI2, CPNE3, CCT8, HM13, TCAIM, PHOSPHO2, NFKB2, RNPEP, APAF1, COX6A1, FDPS, STK32B, ZNF580, DKK3, RBMX, TBC1D10B, IP6K3, SPDYE1, POMGNT2, COL14A1, LZTR1, ACACA, MRPL48, NDOR1, GRIN1, PDS5B, ERVW-1, ERICH3, ZBTB32, CFAP161, MTFR1, ZNF562, CXADR, RAB8A, OS9, VDAC3, SPSB4, ATP10B, ZC3H7A, NCF4, COLGALT1, LCE1A, WHRN, ITGB3BP, UBA1, IPO9, PHYHD1, MLLT6, CHSY1, PLEKHA6, GALNT13, TUBA1A, HSP90AA1, LAMP3, R3HCC1L, RP9, PSEN1, NFYA, TMTC1, ZYG11B, HAP1, OAS2, WDR24, FBXW11, KCNS3, MS4A12, AP2A1, MT1E, DERL1, GSTM5, DNAH5, ELL, PSMD11, C1orf167, RC3H2, DQX1, PHC3, C4B, LAIR1, AKNA, HK2, DLG3, USH2A, SLC7A8, TWSG1, PARD3, SYNGR2, HDLBP, STAU2, SAMD3, ULK1, MRGPRF, NOP56, TBL2, CHGA, CD300A, ATP6V0C, PSG11, IL36G, RHOJ, BUD23, KCTD14, CYP3A5, CASP9, AOAH, ITGAL, CCNY, WWC2, DTX2, TGFA, DDIT4L, CLCN3, DHRS2, ZDHHC3, RBM24, ZNF445, MSH6, LPIN1, P2RY10, SFRP2, PHB1, TRNAU1AP, CHMP1A, CACNB3, UTY, H3-3B, PTBP3, ASCC2, TWIST1, EXTL2, LPAR4, DOCK3, PRICKLE2, NTAN1, HHEX, YBX1, ARF3, LRRC40, ZNF219, CLDN3, SPACA9, MAPRE1, LY9, RBP2, CHIT1, SCN3B, ZNF433, TP53TG3, GDI2, SLC26A7, APCS, SRSF9, MAP4K5, CLN6, TRAF7, CD300E, ACP2, PI4K2A, BTLA, FBXO4, CCDC8, ECRG4, UBR1, TAF1C, GGA2, PLSCR2, HFE, RFPL1, EPDR1, HLA-A, KDM4C, AP1G1, MYL4, MINDY2, FBXL3, ACTG2, ANOS1, UGGT1, DIAPH1, OSBPL2, CACNG4, RCC2, SLC30A6, ALAD, POR, UBC, GLYCTK, EPN3, COL9A3, LCE1D, SLC17A8, DVL3, ZNF19, EIF4E3, EIF3C, DDX42, TYW3, MEAK7, FASN, FBXO38, SPRR1A, WDR1, MTURN, ATP11B, GBP1, SEPHS2, IFNA10, LCE1C, WDR54, NGF, TAGAP, GTPBP2, SH2D3A, UBQLN4, TIMELESS, KLHDC4, INPP5B, G3BP2, DNMT3A, SORL1, TNK2, CCL1, TLK2, ACIN1, FLVCR2, RPN2, GDF11, CTSA, LILRB5, WDFY2, OVGP1, TPM2, CAMTA2, IFIH1, COL4A5, POM121, VAMP1, ARMC6, LGALS3BP, DRD4, NADSYN1, QKI, MYH11, API5, MED24, OTX1, CDK5R2, PCNX4, L3MBTL2, PKP3, TMPRSS9, MED13, THBS3, PCYT2, IGSF11, CSGALNACT2, NIBAN2, LCE1F, CELF4, DEFB103A, RPL10A, AANAT, HIF3A, ALMS1, PATJ, MTX2, ZNF560, TASL, ZBTB11, MECP2, FOXC1, HOXA13, KCNH4, ERCC6L2, TBCD, PLCL1, SLC5A6, NUP62, ACTR1A, PGD, GRP, CSF3, GORASP2, MCOLN1, SCARB1, LHFPL6, SS18L1, MCHR2, ALKBH7, SCIMP, DDR1, TECTB, FBXO22, LRRN1, GSK3B, CADM3, ATP6AP1, SLC35A2, PER2, IGF2R, FOXK2, ROPN1B, SPAG9, CCL26, IL16, TSEN54, MYLK, DDX39A, TRIM36, UGGT2, ACTL6A, DDAH1, CTAGE4, RBFOX1, ELMO2, CYP1A2, CCDC15, RPS27L, EVA1C, PDGFRL, KIAA1143, VCP, BRIX1, DNAAF4, MRPS34, PARM1, TMBIM6, WIPF2, PLPP5, MMS22L, MTHFR, CYP4F11, RRM2, EGR4, VPS35, SIRT6, EIF3L, DET1, IL36RN, DUSP19, SAMD4A, BCAP31, TMF1, CIP2A, HAUS2, HNRNPAB, PSIP1, HSPB1, ACTB, ABL2, WFDC10B, DIPK2B, ZNF354C, MAGEC2, METTL13, MAEA, NECTIN3, WFDC12, MCOLN2, SERINC2, LASP1, NRAP, SF3A2, AAMDC, CGN, UPF3B, GCC1, NTRK1, RNF213, IGF2BP1, MAN1C1, KLK2, ACSL3, PER3, C5AR1, HTN1, PIF1, NRG1, ATP5F1B, ARHGAP8, PITPNB, FTH1, RAD51C, DCLK3, HEY2, PPM1G, ITGA2, OSBPL1A, LIG4, RPL22, TUSC3, FCRL3, ULBP1, MINK1, ATP13A1, NOMO1, DTD2, FAM204A, IL17D, RAC3, TRIP12, POP5, CKAP5, NR1D1, MON1B, ATXN2, SLC27A3, SORBS2, ZNF708, LLGL2, TFEC, CDC5L, SURF4, ENKUR, MDH1, POP1, SNAP29, NREP, ZIM3, PNISR, TFAP2D, UBXN10, CCDC90B, SMAD3, JADE3, MTCH1, MADD, GPR63, PPP1R14A, RBMS3, TRAM1, MAP3K8, PRKD2, SMIM3, AATF, SOCS5, EOGT, IARS2, CCT7, LAT2, DNMBP, KRTAP15-1, BAIAP2, POMZP3, PEBP4, NPHP1, FNBP1L, CSF2RB, ARHGDIA, DISP2, PRKG2, RIN2, FGFR1, PPIA, ATP5F1C, MAB21L2, PLS1, SLCO1B1, EPHB2, LSM4, ZNF528, WDR73, NLRP1, HMGN5, GNAS, CCDC47, NDUFB6, DDB1, LHB, NR2F1, FRAS1, KRT17, KCTD2, GPR171, ARFGEF2, HNMT, TCF7L2, CSN3, MLN, PABPC3, GTF3C2, CCL22, NSMCE3, UBE2F, HELZ2, SERPINB13, FADS2, ZBTB34, TERT, LLGL1, RAB11FIP4, PCNP, COLEC12, ARPC5, IDH2, TRAF4, GALNS, ITGB3, HP1BP3, SAMD10, USP18, NRBP1, SLC52A2, RETREG2, HDGF, TNP1, DNASE2, RSL24D1, TPRKB
